Source: Rummagene, which extracts columns of genes from supplementary tables. Genes are given as human symbols even where the study used another organism, and not in the table's order.

Genes (22): TNFAIP3, CCL20, PTX3, IL1B, PTGS2, STX1A, ATF3, EMP1, FABP5, CDC42, IL6, NAB2, PTPN7, CCL2, DUSP2, PDE4B, CXCL2, CD9, MAPK6, DHRS3, TNF, BCL2A1
Column: pone.0129421.s003.docx-0-Gene
Caption: same type of TLDA qPCR cards. When we compared outcomes of both groups (see **S2 Table**)  Monocyte gene expression of the Ecuadorian non-diabetic controls vs. the Dutch non-diabetic controls.Values represent the means and standard deviations of normalized Ct values (Ct gene/Ct reference gene ABL) by the ΔΔCt. Genes are given in the order of the cluster diagram given in this paper. The table shows significantly reduced expression levels of many of the classical inflammatory cluster A and B genes in the Ecuadorian non-diabetic controls compared to the Dutch controls. Cluster C genes were largely unaltered in the monocytes of the Ecuadorian group. Of note, these analyses were performed in the same time period to exclude technical variability.(DOCX)  Click here for additional data file

Paper: PMC4471054
